Source: Rummagene, which extracts columns of genes from supplementary tables. Genes are given as human symbols even where the study used another organism, and not in the table's order.

Genes (7): C2, C3, C4A, C5, C6, C7, C9
Column: molecules-27-02306.nxml--Column
Caption: of the polymerization solutions used in the preparation of the monoliths is given in **Table 1**  Composition of the polymerization solutions used in the preparation of the monolithic columns with or without HFSNPsC1C2C3C4C5C6C7C8C9

Paper: PMC9000833
